Gene lists read by software from the paper's tables and supplementary files (Rummagene). Names were converted to human gene symbols, whatever the organism studied; row order is not kept.

Genes (23): CCAR2, CPSF3, CPSF7, ESRP1, HNRNPA0, HNRNPA2B1, HNRNPF, HNRNPR, HNRNPU, POLR2D, PPP2CA, PRPF38B, PTBP3, RBM28, RBMX, SF3B1, SF3B4, SF3B5, SNRNP200, SREK1, SYNCRIP, WBP11, ZNF326
Column: v1.xml-Table_2-Gene_symbol

Genes (23): CDK12, EFTUD2, FUS, HNRNPL, HNRNPM, HNRNPUL1, HSPA8, KHSRP, MBNL2, NSRP1, PAPOLA, POLR2A, PRPF8, RBM11, SCAF1, SF3B2, SMC1A, SNRPA, SON, SRSF1, SUPT6H, SYNCRIP, THOC5
Column: v1.xml-Table_2-Gene_symbol_1

Paper: PMC6901818
